Source: Rummagene, which extracts columns of genes from supplementary tables. Genes are given as human symbols even where the study used another organism, and not in the table's order.

Genes (6): BRAF, CTNNB1, ERBB2, KRAS, PIK3CA, PTEN
Column: 1756-9966-31-14.nxml--Type_I
Caption: types of epithelial ovarian cancer into two groups designated type I and type II [**1**]  Characteristics of type I and type II tumorsindolentlow-grade serouslow-grade endometrioidclear cellmucinousK-RasBRAFERBB2PTENCTNNB1PIK3CA

Paper: PMC3309949
